Paper: PMC5122439
Gene lists read by software from the paper's tables and supplementary files (Rummagene). Names were converted to human gene symbols, whatever the organism studied; row order is not kept.

Column: oncotarget-07-38892.nxml--RAS-MAPK_target
Caption: by oncomiRs and suppressor miRNAs from transmembrane receptors to ERK proteins (Figure 2, Table **1**)  Control of RAS-MAPK pathway by microRNAs in cancerEGFRGRB2PTPN11SOSKRASNRASHRASBRAFARAFRAF1MEK1MAP2K4ERK1ERK2SPRED1RASA1NF1
Genes (17): NF1, SPRED1, RASA1, KRAS, PTPN11, NRAS, MAPK1, ARAF, BRAF, MAP2K1, XYLT2, EGFR, MAP2K4, HRAS, MAPK3, RAF1, GRB2
